Paper: PMC11161638
Source: Rummagene, which extracts columns of genes from supplementary tables. Genes are given as human symbols even where the study used another organism, and not in the table's order.

Column: 41467_2024_48957_MOESM4_ESM.xlsx-Source_Data_2AB-gene; 41467_2024_48957_MOESM4_ESM.xlsx-Source_Data_2C-gene; 41467_2024_48957_MOESM4_ESM.xlsx-Source_Data_2D-gene
Genes (49): ABHD5, ATOH1, ATP6V0E1, CAAP1, CCDC74B, CDKN2B, CHGB, CLSPN, DDX47, DEFB108B, DMRTA1, DND1, ECD, EEF2, ELAVL2, FCGR3A, HACD4, IFNA14, IFNA16, IFNA4, IFNA6, IFNA8, IFNB1, IFNE, IFNK, INCENP, IZUMO3, KLHL1, MDN1, MOB3B, MTAP, NOMO2, NPHS1, NUP133, NUS1, PEX11A, QRICH2, RESP18, RFPL1, RHD, RHOB, RPL8, RPS5, SART1, SRP14, TEK, TUT1, UGT2B17, ZNF407

Column: 41467_2024_48957_MOESM4_ESM.xlsx-Source_Data_3A-gene
Genes (54): ABHD5, ATOH1, ATP6V0E1, CAAP1, CCDC74A, CCDC74B, CDKN2B, CHGB, CLSPN, DDX47, DEFB108B, DMRTA1, DND1, ECD, EEF2, ELAVL2, FCGR3A, HACD4, IFNA13, IFNA14, IFNA16, IFNA21, IFNA4, IFNA6, IFNA8, IFNB1, IFNE, IFNK, INCENP, IZUMO3, KLHL1, MDN1, MOB3B, MTAP, NOMO1, NOMO2, NPHS1, NUP133, NUS1, PEX11A, QRICH2, RESP18, RFPL1, RFPL2, RHD, RHOB, RPL8, RPS5, SART1, SRP14, TEK, TUT1, UGT2B17, ZNF407

Column: 41467_2024_48957_MOESM4_ESM.xlsx-Source_Data_4D-gene
Genes (44): ACVR1, ATM, BARD1, BRCA2, CACNA1D, CBLB, DNMT3A, DROSHA, EGFR, FANCD2, FAT1, FBXW7, FH, FOXA1, GNAQ, HIF1A, HNF1A, IL7R, MET, MPL, MTOR, MUTYH, MYOD1, NCOR2, NFKBIE, POLD1, PPP2R1A, PRDM1, PREX2, PRF1, REL, SBDS, SDHA, SDHC, SMO, SRSF2, SUFU, TENT5C, TET2, TRRAP, TSC2, TSHR, XPA, XPC
